Gene lists read by software from the paper's tables and supplementary files (Rummagene). Names were converted to human gene symbols, whatever the organism studied; row order is not kept.

Genes (254): ACTB AGO1 AGO2 AHCY ALDOA ATP5F1A ATP5F1B C1QBP CAD CAND1 CANX CAPRIN1 CCT2 CCT3 CCT4 CCT7 CCT8 CDK2 CDK5 CDK9 CEP250 CFL1 CFTR COPS5 CSNK1A1 CSNK2A2 CUL1 CUL2 CUL3 CUL4B CUL5 CUL7 DARS1 DAZAP1 DCUN1D1 DDX1 DDX17 DDX18 DDX3X DDX5 DHX15 DHX30 DHX9 DNAJC10 EED EEF1B2 EEF1E1 EEF2K EGFR EIF2AK2 EIF2S1 EMD EPRS1 ESR1 FASN FBL FBXO6 FN1 FUS GABARAP GABARAPL1 GABARAPL2 GAPDH GNL3 H1-10 H2BC21 H4C1 HDAC5 HNRNPA0 HNRNPA2B1 HNRNPA3 HNRNPAB HNRNPD HNRNPDL HNRNPF HNRNPH1 HNRNPH2 HNRNPH3 HNRNPL HNRNPM HNRNPR HNRNPU HNRNPUL1 HSD17B10 HSP90AA1 HSP90AB1 HSPA4 HSPA5 HSPA8 HSPA9 HSPD1 HUWE1 HYOU1 ICAM1 IGF2BP1 IGF2BP3 IGSF8 IKBKE ILF2 ILF3 ILK ITGA4 JUN KHSRP LARP1 LARS1 LDHB LGALS3BP LMNA LRRC59 MAGEB2 MAGOH MAP1LC3A MAP3K14 MATR3 MCM2 MDH2 MDM2 MYBBP1A NAT10 NEDD8 NFKB1 NKRF NOM1 NOP56 NPM1 NTRK1 NUCLEOLIN NXF1 OBSL1 OXSR1 PA2G4 PABPC1 PABPC4 PABPN1 PAN2 PCBP1 PDCD6 PDIA6 PFN1 PGK1 PHKG2 PLOD1 PRDX6 PRKACB PSMD2 PTBP1 RARS1 RBM14 RBM3 RBM4 RCN2 RIOK2 RNF2 RPA1 RPA2 RPL10A RPL12 RPL13 RPL13A RPL15 RPL18 RPL18A RPL19 RPL21 RPL22 RPL23A RPL24 RPL26 RPL26L1 RPL27 RPL27A RPL28 RPL3 RPL30 RPL32 RPL36 RPL4 RPL5 RPL6 RPL7 RPL7A RPL8 RPL9 RPLP0 RPLP2 RPS10 RPS11 RPS12 RPS13 RPS14 RPS16 RPS17 RPS19 RPS2 RPS20 RPS23 RPS24 RPS25 RPS26 RPS27 RPS28 RPS3A RPS4X RPS5 RPS6 RPS6KA1 RPS6KB2 RPS8 RPS9 RSL1D1 RTCB SEC23A SIRT7 SND1 SNRPD1 SNRPD2 SNRPE SNW1 SRRM2 SSB SSR4 STAU1 STK24 STK4 SUMO1 SUMO2 SUMO3 SUMO4 TARDBP TCP1 TFRC TIA1 TKT TOP1 TP53 TP53RK TRIM28 TSLIG3A TUBA1C TUBB TUBB1 TUFM UBL4A VCAM1 VCP VHL VIM XPO1 XRCC6 YBX1 YWHAE YWHAQ YWHAZ
Column: 41598_2018_37119_MOESM3_ESM.xlsx-Sheet1-Gene_Name
Caption: The significantly connected CMT**2**  Supplemental Table 2

Genes (391): AARS1 ABCA1 ABCB7 ABCD1 ABHD12 ACTN2 ACVR1B ADD3 AFG3L2 AIFM1 AIMP1 AKT1 ALDH18A1 ALS2 ANG ANO10 AP4B1 AP4E1 AP4M1 AP4S1 AP5Z1 APTX ARSA ATCAY ATL1 ATL3 ATM ATP13A2 ATP6V1B1 ATP6V1B2 ATP7A ATXN1 ATXN10 ATXN2 ATXN3 ATXN7 ATXN8 AUH AXIN2 B3GALNT2 B4GALNT1 BAG3 BAX BCAP31 BEAN1 BICD2 BRIP1 BSCL2 BUB1 BUB1B C19orf12 CA8 CABP2 CACNA1G CACNB4 CAMTA1 CAPN1 CAPN3 CAV3 CCT5 CD151 CDC14A CDH23 CEACAM16 CHCHD10 CHCHD2 CHKB CHMP2B CIB2 CLCF1 CLCN2 CLDN14 COCH COL11A2 CP CRLF1 CRPPA CRYAB CRYM CTNNB1 CWF19L1 CYP27A1 CYP2U1 CYP7B1 DAB1 DAG1 DARS2 DCAF8 DCC DCTN1 DDHD1 DDHD2 DGAT2 DHTKD1 DIABLO DIAPH1 DLC1 DMD DNAJB2 DNAJB6 DNAJC6 DNMT1 DSPP DST DYNC1H1 DYSF EBF3 ELOVL4 ELOVL5 EMD ENTPD1 EP300 EPCAM EPS8L2 ERBB3 ERBB4 ERLIN1 ERLIN2 ESPN ESRRB EYA4 FA2H FBXO38 FBXO7 FGF14 FGF3 FHL1 FKRP FKTN FLNC FLRT1 FLVCR1 FUS FXN GAD1 GALC GAN GATA3 GBA2 GBE1 GFAP GIPC3 GJB6 GJC2 GLA GLRX5 GMPPB GRHL2 GRID2 GRM1 GRXCR1 GSDME HADHB HARS1 HGF HINT1 HNRNPDL HSPB1 HSPB3 HSPB8 HSPD1 HYCC1 IGF1 IGHMBP2 ILDR1 INPP5K IRF1 ITGA7 JPH2 KANK1 KCNA1 KCNA2 KCNC3 KCND3 KCNQ4 KIF1A KIF1C KIF5A KITLG KLC2 KLF6 KRAS L1CAM LAMA2 LAMA4 LARGE1 LDB3 LHFPL5 LIMS2 LMNA LMNB1 LOXHD1 LRSAM1 LRTOMT MAG MAP3K8 MAPT MARVELD2 MATR3 MCC MED25 MFN2 MLH1 MLH3 MME MORC2 MRE11 MSH2 MSH6 MSRB3 MSTO1 MTHFR MTPAP MTRFR MYBPC3 MYH7 MYH9 MYL2 MYL3 MYLK2 MYO15A MYO3A MYO6 MYO7A MYOT MYOZ2 MYPN NAGLU NEFH NEXN NIPA1 NKX6-2 NOP56 NT5C2 NTRK1 OPA1 OPA3 OPTN OSBPL2 OTOA OTOG OTOGL P2RX2 PABPN1 PARK7 PAX3 PCDH15 PDGFRL PDK3 PDYN PFN1 PGAP1 PIK3CA PIK3R5 PINK1 PJVK PLA2G6 PLN PLP1 PMPCA PMS2 PNKP PNPLA6 POLD1 POLR3A POLR3B POMGNT1 POMGNT2 POMT1 POMT2 POU3F4 POU4F3 PPM1D PPP2R1B PPP2R2B PRDM16 PRKAG2 PRKCG PRNP PRPS1 PTPN12 PTPRJ PTPRQ RAB7A RAD54L RAF1 RB1 RB1CC1 RBM20 RDX REEP1 RETREG1 RHBDF2 RNASEL RNF170 RNF216 RNF43 RTN2 RTN4IP1 RXYLT1 S1PR2 SACS SAMD9L SCN10A SCN9A SCYL1 SDHA SELENON SEPTIN9 SERAC1 SETX SGCA SGCB SGCD SGCG SLC16A2 SLC17A8 SLC1A3 SLC26A4 SLC33A1 SLC5A7 SLC67A1 SLC6A3 SLITRK6 SMN1 SMPX SNX14 SOD1 SPART SPAST SPG11 SPG21 SPG7 SPTBN2 SPTLC1 SQSTM1 STRC STUB1 SYNE1 SYNE2 SYNE4 SYT1 SYT14 TAF1 TARDBP TBCE TBK1 TBP TCAP TDP1 TDP2 TECPR2 TECTA TFG TGFBR2 TGM6 TMC1 TMEM240 TMIE TMPRSS3 TNC TNNC1 TNNT2 TNPO3 TPM1 TPRN TRAPPC11 TRIM2 TRIOBP TRPA1 TRPV4 TSG101 TSPEAR TTBK2 TTN TTPA TUBA4A TUBB4A UBQLN2 USH1C VAMP1 VAPB VCL VCP VPS13C VPS37A VWA3B WBP2 WDR81 WHRN ZFYVE26
Column: 41598_2018_37119_MOESM2_ESM.xlsx-Sheet1-Gene_Name
Caption: hereditary ataxia (ATX)) were collected from the Online Mendelian Inheritance in Man (OMIM, updated **1**)  Supplemental Table 1

Paper: PMC6368620
